Paper: PMC10804933 (part 8 of 19)
Source: Rummagene, which extracts columns of genes from supplementary tables. Genes are given as human symbols even where the study used another organism, and not in the table's order.

Column: mmc1.xlsx-Table_S7-Unnamed_47
Genes (1244): AAGAB, ABCA8, ABCC4, ABCC9, ABCG2, ABHD4, ABHD6, ABLIM1, ABTB3, ACOXL, ACSBG1, ACSL6, ACSS1, ACSS3, ADAM12, ADAMTS1, ADAMTS12, ADAMTS16, ADAMTS2, ADAMTS3, ADAMTS6, ADAMTS9, ADAMTSL1, ADCY1, ADCY2, ADCYAP1, ADCYAP1R1, ADD3, ADGRB1, ADGRG6, ADIRF, ADORA1, ADRA1D, AFAP1L2, AGBL4, AGMO, AGTR1, AGTRAP, AHR, AIFM3, AIG1, AJM1, AK8, AKAP14, AKR1C3, AKR1E2, ALCAM, ALKBH6, ALPK1, ALPK3, AMPH, ANKFN1, ANKRD35, ANO2, ANOS1, AOX1, APCDD1, APOE, AQP4, ARHGAP10, ARHGAP20, ARHGAP24, ARHGAP29, ARHGAP31, ARHGAP6, ARHGDIG, ARHGEF26, ARHGEF4, ARHGEF6, ARL4A, ARMC3, ASB18, ASPA, ASPHD2, ATF7IP2, ATOH8, ATP10A, ATP10B, ATP1A2, ATP2C2, ATP5IF1, AXIN2, B3GALT5, B3GAT2, B3GLCT, BAALC, BAG3, BARHL1, BBLN, BBOX1, BCAS1, BCKDHB, BCL2, BCL2L12, BEND6, BHLHE22, BHLHE40, BHLHE41, BLVRB, BMP5, BMP8B, BMPR1B, BNC2, BOC, BOK, BORA, BRINP3, BTBD17, BTBD3, BTN3A3, C10orf67, C11orf87, C12orf75, C19orf81, C1GALT1, C1QL1, C1QL4, C1orf54, C2orf15, C3orf22, C6orf118, C7orf25, C7orf57, C8orf34, CA10, CA11, CA12, CA8, CABP7, CACHD1, CACNB2, CACNG5, CADPS2, CALB1, CALCRL, CALM1, CALY, CAMK2B, CAMK2N2, CAPS2, CAST, CAV2, CBLN1, CCDC102A, CCDC102B, CCDC148, CCDC159, CCDC160, CCDC169, CCDC170, CCDC175, CCDC191, CCDC198, CCDC24, CCDC30, CCDC74B, CCDC80, CCDC85B, CCND1, CD109, CD226, CD36, CD37, CD38, CD44, CD59, CD83, CD9, CD96, CD99, CDC25C, CDH10, CDH13, CDH18, CDH20, CDH4, CDH6, CDH7, CDH8, CDK18, CDS1, CDYL2, CEBPB, CEBPD, CEP126, CEP19, CERKL, CFAP107, CFAP119, CFAP126, CFAP157, CFAP206, CFAP210, CFAP221, CFAP276, CFAP299, CFAP43, CFAP44, CFAP45, CFAP46, CFAP52, CFAP53, CFAP54, CFAP61, CFAP68, CFAP70, CFAP73, CFAP77, CFAP90, CFAP91, CFAP96, CGAS, CHDH, CHRDL1, CHRM3, CHRNA4, CHST15, CHST2, CHST3, CHST6, CHST7, CHST8, CIB1, CIMIP2C, CIMIP5, CIMIP6, CLDN10, CLDN11, CLDND2, CLEC11A, CLEC2B, CLUL1, CLYBL, CMC4, CNGA4, CNR1, CNTN1, COL10A1, COL12A1, COL14A1, COL1A1, COL20A1, COL21A1, COL23A1, COL24A1, COL25A1, COL27A1, COL28A1, COL2A1, COL5A2, COLEC12, COMTD1, COTL1, COX14, COX7A1, CPB1, CPE, CPEB4, CPNE2, CPNE8, CPQ, CPXM2, CRACR2B, CREB3L1, CREG2, CRPPA, CRTAC1, CRYAB, CSF1, CSGALNACT1, CSMD1, CSMD2, CSPG4, CST3, CTBS, CTNNA3, CTSD, CTSO, CTXND1, CXXC5, CYB5A, CYBRD1, CYP26A1, CYP26B1, CYP26C1, CYP27A1, CYP39A1, CYP3A7, CYP4X1, CYRIA, DAB1, DAB2, DACH1, DAW1, DBI, DCDC1, DCDC2, DCLRE1B, DCN, DCST2, DDR2, DDX60, DENND2B, DGCR6, DGKB, DIPK1C, DIPK2A, DIRAS2, DISC1, DKK2, DMD, DMGDH, DNAAF1, DNAH12, DNAH5, DNAH6, DNAH7, DNAH9, DNAI2, DNAI3, DNAI7, DNAJB7, DNAJC12, DOC2B, DOCK1, DOCK10, DOCK2, DOCK5, DOCK6, DPP4, DPP6, DPY19L1, DRC1, DRC11, DSCAM, DTHD1, DTNA, DTWD2, DTX4, DUSP23, DUSP6, DYNLRB2, DYNLT5, EAF2, EBF2, EBF3, ECT2, EDNRA, EDNRB, EFCAB6, EFCC1, EFEMP1, EFHB, EFR3A, EGFR, ELMOD1, ELN, ELOVL7, EMP1, EMP3, EN2, ENKUR, ENOSF1, ENPP2, ENTPD1, ENTPD3, EOMES, EPAS1, EPB41L2, EPB41L4A, EPB41L4B, EPDR1, EPHA8, EPHB1, EPHB3, EPS8, EPS8L2, ERBB3, ESRRG, ETNK2, ETV5, EYA2, EYA4, F3, FAH, FAM162A, FAM167A, FAM169A, FAM181B, FAM43A, FAM47E, FAM89A, FANK1, FAP, FAT3, FAT4, FBN2, FBXO15, FBXO4, FBXO43, FES, FGF1, FGF10, FGF11, FGF14, FGF2, FGF3, FGF5, FGFR1, FHAD1, FHIP1A, FHIT, FHL5, FIBIN, FIGNL2, FLVCR2, FMO4, FNDC3B, FNDC7, FOXB1, FOXJ1, FRAS1, FREM1, FREM2, FRMPD2, FRRS1L, FRZB, FSIP1, FST, FTCDNL1, FXYD7, FZD1, FZD10, FZD7, GABBR2, GABRA4, GABRB1, GABRE, GABRG1, GABRG3, GALNT10, GALNT12, GALNT16, GALNT3, GAREM1, GAS7, GASK1A, GASK1B, GATM, GCNT4, GDF10, GDPD2, GFAP, GFRA1, GFRA2, GHR, GJD2, GLDC, GLI1, GLIS3, GLUD1, GLYATL1, GM2A, GMPR, GNB4, GNG11, GNG12, GNG3, GOLGA8B, GPC5, GPR12, GPR156, GPR26, GPR37, GPRIN3, GPT, GPX8, GRAMD1B, GREB1L, GRHL1, GRID1, GRID2, GRIK1, GRIK4, GRIN3A, GRM3, GRN, GSDMD, GSG1L, GSN, GSTM4, GSTM5, GULP1, GXYLT2, GYG1, GYPE, H2AJ, H2BC14, HAPLN1, HAPLN3, HAS2, HBG1, HECTD2, HEPH, HES4, HEY2, HGFAC, HHIP, HMCN1, HMGA2, HMMR, HNMT, HOGA1, HOMER1, HORMAD2, HPCA, HS3ST2, HS3ST3A1, HS3ST4, HS6ST3, HSD11B1, HSD11B2, HSD17B6, HSPA4L, HSPG2, ID1, ID2, ID3, IER5L, IFFO2, IFI44L, IGF1, IGFBP6, IGSF5, IHO1, IL17D, IL17RB, IL1RAP, IL6ST, ILDR2, INAFM2, INPP4B, INTU, IQCH, IQCM, IQSEC2, IQUB, IRAG1, IRAK3, IRX1, IRX2, IRX3, IRX5, ITGA11, ITGA4, ITGA7, ITGB5, ITIH5, ITM2C, ITPKA, ITPKB, ITPR2, JAG1, JDP2, KANK1, KANK2, KCNC3, KCND2, KCNE5, KCNH5, KCNJ10, KCNJ16, KCNJ6, KCNK1, KCNK10, KCNK9, KCNMA1, KCNN2, KCNS2, KCTD12, KHDRBS2, KIF16B, KIF18A, KIF24, KIF26B, KIF4A, KIF6, KIRREL2, KIRREL3, KLHDC9, KLHL32, KLHL5, KRT222, LAMA1, LAMA2, LAMA4, LCAT, LEF1, LFNG, LGR4, LGR5, LGR6, LHCGR, LHFPL2, LHX1, LIFR, LIMCH1, LIMS2, LMCD1, LMNTD1, LMO2, LMOD1, LMX1A, LPAR1, LPCAT1, LPCAT2, LPL, LPP, LRIG1, LRIG3, LRP1B, LRP2, LRP4, LRRC10B, LRRC3B, LRRC4C, LRRC9, LRRIQ1, LRRK2, LRRN2, LRRTM4, LUM, LURAP1L, LUZP2, LYPD1, LYSMD2, MAB21L1, MAEL, MALRD1, MAML2, MAN2A1, MAOA, MAP3K19, MAP7D3, MASP1, MATK, MATN2, MCC, MCRIP2, MCTP1, MDFI, MDFIC, MDGA2, MDH1B, MECOM, MEGF10, MEGF11, MEGF6, MEI4, MEIKIN, MERTK, MESP1, METRN, MFAP3L, MFGE8, MFSD2A, MGAT4A, MGMT, MGP, MGST1, MIF, MIF4GD, MINDY4, MITF, MKX, MLC1, MLF1, MLIP, MMACHC, MMD2, MOK, MORN3, MORN5, MOV10L1, MRAP2, MRLN, MROH9, MS4A8, MSX2, MT1F, MT1X, MT2A, MT3, MTTP, MUSK, MX1, MYO10, MYO16, MYO1E, MYO5B, MYO6, MYOF, MYOM2, MYRIP, NAA11, NAALADL2, NALCN, NAP1L2, NAV2, NBN, NCALD, NCAM2, NCEH1, NCKAP5, NDNF, NDP, NDST3, NDUFC2, NEBL, NECAB2, NECTIN3, NEDD1, NEFL, NEFM, NEK11, NEO1, NET1, NETO1, NEUROD1, NEUROD2, NFATC2, NGFR, NHLH1, NHLH2, NHSL1, NHSL2, NIBAN1, NID2, NIPAL2, NKAPL, NKD1, NKX2-2, NLGN1, NME5, NOD1, NOG, NOTCH2NLA, NPHP1, NPHS1, NPM3, NPTX2, NR2E3, NR3C1, NR3C2, NRG3, NRK, NRN1, NRP1, NRP2, NSMF, NT5DC1, NT5DC3, NTF3, NTNG1, NTNG2, NTRK2, NTRK3, NUDT14, NXPH4, NXT2, OAS3, ODAD2, ODAD3, OLIG1, OOEP, OPRK1, OR2L2, OSBPL3, OSBPL6, OSGIN2, OTULINL, PACRG, PAQR8, PARD3B, PARM1, PARP14, PAX2, PAX3, PAX6, PAX7, PCDH15, PCDH18, PCDH7, PCED1B, PCP4, PCSK5, PCSK6, PCSK9, PDE1A, PDE3A, PDE4B, PDGFC, PDGFRA, PDIA5, PDLIM3, PDLIM5, PDZD2, PEAK1, PEAR1, PFKFB1, PGAM2, PGCKA1, PGF, PGM5, PHACTR2, PHYHIPL, PI15, PIEZO2, PIF1, PIH1D2, PIK3C2G, PIK3R1, PIRT, PKDCC, PKHD1, PLA2G4A, PLAAT3, PLAC8, PLAG1, PLCE1, PLCZ1, PLD1, PLD5, PLEC, PLEKHA6, PLEKHB1, PLEKHG1, PLIN4, PLPP2, PLPP3, PLPP4, PLSCR4, PLTP, PLXDC2, PMFBP1, PMP2, PNPLA4, POSTN, PPARD, PPARG, PPFIA4, PPFIBP1, PPM1H, PPP1R14C, PPP1R16B, PPP1R17, PPP1R1A, PPP1R3C, PPP1R42, PPP2R2B, PRADC1, PRDM13, PRDM5, PRDM6, PRDM8, PREX1, PREX2, PRICKLE4, PRIMA1, PRKCB, PRKG1, PRNP, PROS1, PRR11, PRR5, PRR5L, PRRG1, PRSS12, PRSS48, PRSS55, PRTG, PSAT1, PTCH1, PTCH2, PTF1A, PTGDS, PTGER3, PTGFR, PTGR1, PTH1R, PTK2B, PTN, PTPN13, PTPN14, PTPN3, PTPN7, PTPRK, PTPRM, PTPRT, RAB3B, RAD51B, RAET1E, RAMP3, RASA3, RASGRP2, RASL10A, RASL12, RASSF4, RASSF9, RBFOX3, RBMS1, RBMS3, RCAN3, RELB, RELN, RERGL, RETREG1, RFX4, RGCC, RGMA, RGS11, RGS20, RGS7, RHBDF1, RHOJ, RHOU, RIPK2, RIT2, RMDN2, RMI2, RNF152, RNF43, ROBO3, ROPN1L, RORA, RPGR, RPH3A, RPH3AL, RRBP1, RREB1, RSPH1, RSPH4A, RSPO2, RTL9, RUBCNL, RYR3, S100A13, S100A16, S100A6, S100B, S1PR1, SAMD12, SAMD15, SAMD5, SASH1, SAT1, SCG2, SCIN, SCN1A, SCN2A, SCN4B, SCPEP1, SCUBE2, SDC3, SDF2L1, SEC14L6, SELENOM, SEMA3D, SEMA6A, SEPTIN4, SERPINE2, SERPINI1, SERPINI2, SESN3, SEZ6L, SFMBT2, SGCD, SGCZ, SGK1, SGK2, SGMS2, SGSM1, SH2D4A, SH3D19, SH3GL2, SHC3, SHC4, SHE, SHISA6, SHISAL1, SHROOM4, SIDT1, SIPA1L1, SIRPA, SKOR1, SKOR2, SLC12A4, SLC13A5, SLC15A2, SLC15A5, SLC17A8, SLC1A3, SLC1A6, SLC22A15, SLC22A3, SLC24A2, SLC24A3, SLC2A10, SLC2A9, SLC33A2, SLC35F1, SLC35G1, SLC5A9, SLC66A3, SLC67A1, SLC6A11, SLC6A16, SLC6A5, SLC6A9, SLC7A10, SLC8A3, SLC8B1, SLC9A9, SLC9C2, SLCO3A1, SLFN12, SLFN5, SLITRK2, SLITRK5, SLITRK6, SLN, SMAD3, SMAD6, SMAD9, SMCO4, SMIM10L2A, SMIM29, SMIM30, SMOC1, SMOC2, SNCB, SNCG, SNTB1, SOHLH2, SORCS2, SORL1, SOX10, SOX13, SP100, SP110, SP5, SPA17, SPAG1, SPAG17, SPARCL1, SPATA17, SPATA6, SPEF1, SPEF2, SPHKAP, SPICE1, SPINT2, SPOCK2, SPON1, SPP1, SPRY1, SPRY2, SPRY4, SPTB, SPTLC3, SSH3, SSPN, SSTR2, ST3GAL6, ST8SIA1, STAMBPL1, STARD13, STARD4, STAT1, STAT6, STIM2, STK11IP, STK3, STK32B, STK33, STMND1, STOM, STPG1, STUM, SUCLG2, SUGCT, SULF2, SUSD6, SV2B, SVIP, SYBU, SYN2, SYNGR3, SYNJ2, SYNM, SYNPO, SYNPO2, SYT13, SYT4, SYT9, SYTL2, TAFA1, TAFA4, TANC1, TCEAL5, TCERG1L, TCF7L1, TCF7L2, TEC, TEKT1, TENT5A, TEX26, TFAP2A, TFAP2B, TFPI, TGFB2, TGFBI, TGFBR2, TGFBR3, THBS1, THBS2, THSD7A, TICRR, TIMP1, TIMP3, TJP1, TLL1, TMCC3, TMEM106B, TMEM117, TMEM130, TMEM132D, TMEM151A, TMEM178A, TMEM215, TMEM232, TMEM255B, TMEM271, TMEM42, TMEM51, TMEM74, TMOD1, TMPRSS7, TNC, TNFAIP8, TNFRSF10B, TNFRSF11B, TNFRSF19, TNIK, TNS1, TNS3, TOGARAM2, TPBG, TPCN1, TPPP3, TPRG1, TPST2, TRABD2B, TRAF3, TRAM2, TRH, TRIL, TRIM47, TRMT9B, TRNP1, TRPC3, TRPM4, TRPS1, TSHR, TSNAXIP1, TSPAN12, TSPAN19, TSPAN33, TTC29, TTC6, TTC8, TTYH2, UACA, UBE2E2, UBTD1, ULK4, UNC13C, UNC5C, UNC80, UNCX, USH1C, USP43, UST, VANGL1, VAT1L, VGF, VGLL3, VIM, VIPR2, VSTM2L, VSTM4, VWA1, VWA3A, VWA3B, VWA5A, WDR49, WFDC1, WFDC2, WFIKKN1, WIPF1, WNT11, WNT3, WNT5A, WNT7B, WNT9A, WNT9B, WSCD1, WWC1, XPNPEP1, YAP1, ZBBX, ZBTB7C, ZC2HC1B, ZCCHC24, ZCWPW2, ZDHHC1, ZDHHC14, ZDHHC22, ZFP36L1, ZFPM2, ZIC1, ZIC2, ZIC3, ZIC4, ZIC5, ZMAT4, ZMYND10, ZNF19, ZNF257, ZNF365, ZNF423, ZNF442, ZNF469, ZNRF3

Column: mmc1.xlsx-Table_S7-Unnamed_48
Genes (1124): AASS, ABCA7, ABCC9, ABHD12B, ABHD15, ABI3BP, ACACB, ACBD4, ACOT11, ACOT6, ACOT9, ACOX2, ACP6, ACSBG1, ACSF2, ACSL6, ACSS2, ACSS3, ACTA2, ACTN1, ACTN2, ADAM15, ADAM33, ADAMTS17, ADAP2, ADAT2, ADCYAP1R1, ADD3, ADGB, ADGRB3, ADGRG6, ADGRL2, ADGRV1, ADHFE1, ADORA2B, ADRA1B, AFF1, AGA, AGBL1, AHNAK, AIF1L, AIFM3, AJUBA, AK4, AK5, AK8, AKAP12, ALCAM, ALDH1A2, ALDH1L1, ALDH4A1, ALPK1, ALPK3, AMMECR1, ANGPT1, ANKDD1A, ANKFN1, ANKRD18A, ANKRD20A1, ANKRD29, ANKRD30BL, ANKRD33B, ANKRD9, ANO5, ANO7, ANOS1, ANXA1, ANXA11, ANXA2, APLF, APOC1, APOE, APOL2, AQP4, AQP6, ARAP2, ARC, ARHGAP42, ARHGAP5, ARHGAP6, ARHGEF5, ARHGEF6, ARMC3, ARMH1, ARR3, ARSL, ASTN2, ATP10D, ATP13A4, ATP1A2, ATP1A4, ATP1B2, ATP2A1, ATP2B2, ATP6V1E2, AURKC, AXL, AZIN2, B3GALNT1, B3GALT2, B9D1, BBOX1, BCAN, BCL6, BDH2, BEND6, BHLHE40, BICD1, BMAL1, BMP2K, BMP6, BMP7, BMPR1B, BOC, BTBD19, BTN2A2, BTN3A3, C10orf67, C12orf56, C16orf96, C17orf67, C19orf18, C1QL2, C1QL4, C1R, C1RL, C20orf144, C2CD2, C2orf72, C2orf81, C6orf118, C6orf163, CA1, CA13, CA2, CA3, CABCOCO1, CABLES1, CABP1, CACNG6, CADM2, CALCRL, CASKIN2, CASP1, CASP7, CASQ1, CAST, CASTOR1, CATSPERB, CBS, CCDC110, CCDC122, CCDC160, CCDC175, CCDC191, CCDC24, CCDC74A, CCDC81, CCL5, CCN1, CCN2, CCN3, CD109, CD160, CD38, CD44, CD58, CD82, CDC14B, CDC42EP1, CDH11, CDH4, CDHR3, CDIN1, CDK15, CDKL2, CDO1, CEBPD, CELSR1, CEP76, CFAP157, CFAP206, CFAP210, CFAP251, CFAP263, CFAP300, CFAP43, CFAP44, CFAP45, CFAP46, CFAP47, CFAP54, CFAP61, CFAP69, CFAP73, CFAP74, CFAP77, CFAP90, CFAP91, CFAP96, CHAD, CHRDL1, CHST4, CHST5, CHST9, CIART, CIMAP3, CIMIP6, CLDN18, CLIC6, CLMB, CLU, CLXN, CMTM3, CMYA5, CNKSR3, CNMD, CNN3, CNTN6, CNTNAP3B, COBL, COBLL1, COL11A1, COL16A1, COL22A1, COL27A1, COL4A5, COL4A6, COL5A1, COL5A3, COPZ2, COQ10A, CPED1, CPQ, CRB2, CREB5, CRH, CRISPLD1, CROT, CRYM, CRYZ, CSPG5, CTF1, CTSA, CTSL, CTSO, CTSZ, CXCL12, CYB561, CYBRD1, CYP27A1, CYP46A1, CYP4F11, CYP51A1, CYP7B1, DAAM2, DAB2, DAPK2, DCDC1, DCDC2, DCST2, DCTD, DDAH1, DDIT4, DDR2, DDX60, DDX60L, DENND2B, DGAT2L6, DGKK, DGLUCY, DHCR7, DKK3, DLC1, DNAAF11, DNAAF3, DNAAF4, DNAH14, DNAH5, DNAH6, DNAH7, DNAI1, DNAI3, DNAI4, DNAI7, DNAJB1, DNMBP, DOC2A, DOCK1, DOCK8, DOK5, DPP7, DPPA4, DRC1, DRC7, DRD4, DSC3, DSG2, DTHD1, DTX3L, DUSP16, DYNC2H1, DYNC2LI1, DYNLT5, DZIP1L, EAF2, ECHDC2, ECHDC3, ECRG4, EEPD1, EFCAB12, EFCAB6, EFEMP1, EFEMP2, EFHB, EFHC2, EFHD1, EGFLAM, ELF1, ELOVL5, EMID1, EMX2, ENKUR, ENO3, ENPP2, ENPP3, ENTREP1, EPB41L3, EPB41L4A, EPCIP, EPDR1, EPHA2, EPHB4, EPHX2, EPPK1, ERBB2, ERF, ERICH3, ERVH48-1, ESR1, EVA1C, EVC2, EVI5, EZR, F2RL2, F3, FABP7, FAM107A, FAM114A1, FAM135A, FAM151A, FAM167A, FAM219A, FAM227A, FAM3C, FAM47E, FAM81A, FAM86B1, FAM90A1, FANK1, FAS, FAXDC2, FBLN5, FBN1, FBN2, FBXL7, FBXO24, FBXO32, FCGRT, FCHSD1, FES, FEZF1, FGF1, FGFBP3, FGFR2, FGFR3, FGGY, FHAD1, FHIT, FHOD3, FIGNL2, FKBP10, FKBP9, FLVCR2, FMO4, FNDC1, FNDC3B, FOLH1, FOS, FOSL2, FOXJ1, FRZB, FSTL1, FSTL5, FUT2, FXYD1, FYCO1, FZD8, GABRB1, GALNT5, GARNL3, GAS2L1, GCA, GCNT4, GDPD2, GEM, GINS3, GJA1, GK, GLI3, GLIPR2, GLIS3, GLMP, GLT8D2, GLUD1, GNG12, GNMT, GOLGA8N, GPC4, GPC6, GPR156, GPR39, GPT, GPX3, GRAMD1B, GRAMD1C, GRAMD2B, GRB14, GRIN2A, GRTP1, GSAP, GSDMD, GSTO2, GSX2, GUCY2C, GULP1, GYG2, GYPE, HAAO, HAPLN2, HAPLN3, HDAC9, HDC, HEATR5A, HEG1, HEPACAM, HEPH, HEPN1, HERC6, HES1, HES4, HES5, HEY1, HHIPL1, HIVEP2, HK2, HKDC1, HLF, HMGA2, HMGCS1, HMSD, HNF4G, HOMEZ, HOPX, HS6ST2, HSD17B14, HSPA4L, HSPB1, HTR2A, HTR5A, HTRA1, HVCN1, HYDIN, HYKK, ID2, ID4, IFI35, IFI44L, IFI6, IFIH1, IFITM3, IGFALS, IGFBP7, IGFN1, IL12A, IL16, IL17RC, IL1A, IL33, IL5, IMPA2, INHA, INPP1, INPP4B, INPPL1, INSIG1, INTU, IQCH, IQCN, IQGAP2, IRAK4, IRF1, IRF9, ISG15, ITGA1, ITGA2, ITGAL, ITGB5, ITIH5, ITPKB, ITPR2, ITPRIPL2, JDP2, JHY, JPH1, JUN, KAT2A, KAZN, KBTBD12, KCNC4, KCNE4, KCNG1, KCNH7, KCNJ10, KCNK10, KCNN3, KCNQ4, KCTD8, KDM4C, KIAA1671, KIAA2012, KIF9, KLF15, KLF9, KLHDC8B, KLHDC9, KNDC1, KRTAP5-11, L3MBTL4, LAMA1, LAMA3, LAMA4, LAMB2, LAMP5, LATS2, LDB2, LDLR, LDLRAP1, LEKR1, LFNG, LGALS3BP, LGI4, LHCGR, LHX2, LIMCH1, LIMD1, LIPG, LIX1, LOX, LOXL1, LPAR1, LPAR4, LPIN3, LPL, LRATD2, LRIG3, LRP10, LRP2, LRP4, LRRC10B, LRRC34, LRRC43, LRRC9, LRRK2, LRRN2, LTBP1, LURAP1, LYNX1, LYPD6B, MAFK, MAL2, MAMDC2, MAOA, MAOB, MAP3K19, MAP3K5, MAP3K8, MAP7, MAPK15, MAPKAPK3, MAST4, MCAM, MCCC2, MCF2L2, MCL1, MCMDC2, MDH1B, ME1, MEF2B, MEI4, MEIKIN, MEP1B, METRN, METRNL, METTL24, MFAP3L, MFGE8, MGAM, MGAT4C, MGLL, MICALL2, MID1, MID2, MINDY4, MINDY4B, MISO1, MLC1, MMD2, MMP28, MMRN1, MOCOS, MOV10, MOXD1, MRC2, MROH7, MROH9, MSI1, MSMO1, MSRB3, MTHFD1L, MTMR11, MTSS2, MTTP, MUC1, MVP, MYCBPAP, MYH14, MYH3, MYL9, MYO10, MYO1C, MYO1E, MYO1F, MYO6, MYORG, NAALAD2, NACC2, NAGPA, NAPEPLD, NBPF10, NBPF14, NBPF19, NBPF26, NCAN, NEBL, NECAB3, NECTIN2, NEK11, NEK6, NEXN, NFATC1, NFATC2, NFATC4, NFE2L2, NFIA, NFKB2, NHERF1, NID1, NIM1K, NIPAL2, NLRX1, NMD3, NME5, NOD1, NOG, NOTCH2, NOTCH2NLA, NOTCH2NLC, NOTCH3, NOXRED1, NPFF, NPHP1, NPIPA2, NPIPB6, NPL, NPNT, NR1D2, NR2E1, NR4A1, NR4A3, NRARP, NRG3, NRXN1, NSUN7, NTRK2, NUAK2, NWD1, NXPE1, OAF, OAT, ODAD4, OPHN1, OR2A7, ORAI3, OSBPL1A, OSCP1, OSMR, OTX1, OTX2, P3H2, P4HA1, P4HA2, PABPC1L, PABPC4L, PACRG, PALD1, PALLD, PALS1, PAPOLB, PAPPA, PAQR6, PARD3B, PARP10, PARP14, PARP9, PAWR, PAX6, PBXIP1, PC, PCDH12, PCED1B, PCGF5, PCSK6, PDE3A, PDE8B, PDGFA, PDGFD, PDGFRB, PDK1, PDK4, PDLIM5, PDPN, PEA15, PEBP4, PELI2, PER1, PFKFB3, PGGHG, PGM1, PGM2, PHACTR2, PHF11, PHKA1, PHYHD1, PIERCE2, PIEZO1, PIR, PLAAT3, PLAC9, PLAGL1, PLAT, PLCE1, PLCH1, PLD2, PLD5, PLEKHA4, PLEKHA7, PLEKHB1, PLEKHG1, PLEKHO2, PLIN3, PLIN5, PLOD1, PLOD2, PLPP3, PLTP, PLXDC2, PMP2, PMP22, PNMA3, PNP, PNPLA3, PODN, POMGNT1, PON2, POPDC1, POPDC3, POU6F2, PPARGC1A, PPIL6, PPM1K, PPP1R1C, PPP1R3C, PPP1R42, PPP2R2C, PRAG1, PRAM1, PRAP1, PRDM16, PRDM5, PRELID2, PRICKLE2, PRKCQ, PRKG1, PRLR, PROCR, PROSER2, PRR16, PRR29, PRSS23, PRSS35, PRUNE2, PRXL2C, PSAT1, PTCHD1, PTGER3, PTH1R, PTH2R, PTPN14, PTPN7, PTPRM, PTPRQ, PTPRZ1, PTTG2, PTX3, PUS7, PVALEF, PYGL, QTRT2, RAB31, RAB32, RAB36, RAB37, RAB38, RADIL, RAET1E, RAI14, RANBP3L, RARG, RASA4B, RASEF, RASGEF1C, RASSF8, RBM20, RBP5, RCN1, RELB, REXO2, RFX2, RFX4, RFX8, RGL1, RGS11, RGS16, RGS22, RGS6, RHCG, RHOJ, RHOQ, RHPN1, RHPN2, RILPL2, RIOX2, RIPK2, RIPOR3, RNF135, RNF152, RNF207, ROBO3, ROBO4, ROPN1L, ROR1, RORB, RPE65, RREB1, RRS1, RSPH4A, RSPH9, RSPO4, RWDD2A, S1PR1, S1PR3, SACK1H, SALL3, SAMD15, SAMD4A, SAMD9, SAMD9L, SATL1, SAXO2, SCARF2, SCART1, SCD, SCN5A, SCRN1, SCUBE1, SDC2, SEC14L6, SEC16B, SEC24D, SELENBP1, SEMA3B, SEMA4D, SEMA5A, SEMA5B, SERPINH1, SESN2, SFMBT2, SFRP1, SFRP2, SFRP4, SFXN5, SGCD, SGK2, SGK3, SGSH, SH2D6, SH3BP1, SHC3, SHFL, SHISA6, SHROOM3, SIX5, SLC13A3, SLC15A2, SLC16A12, SLC16A5, SLC1A3, SLC25A18, SLC25A20, SLC25A43, SLC26A1, SLC26A11, SLC26A7, SLC2A1, SLC2A10, SLC2A12, SLC2A3, SLC2A8, SLC30A10, SLC35D2, SLC38A3, SLC39A12, SLC44A3, SLC4A2, SLC6A16, SLC7A10, SLC7A11, SLC7A2, SLC7A7, SLCO1C1, SLIT2, SLIT3, SMIM30, SMPDL3A, SNPH, SNTA1, SNTB1, SNX31, SNX33, SNX7, SOAT1, SORL1, SP110, SPAG1, SPAG17, SPAG8, SPARC, SPATA17, SPATA22, SPATA24, SPATA3, SPATS1, SPDYE9, SPEF1, SPEF2, SPHK1, SPIRE1, SPMIP6, SPTSSB, SREBF1, SSC5D, STAP2, STARD4, STIM1, STK17B, STK3, STON1, STON1-GTF2A1L, STON2, STOX1, SUCLG2, SUGCT, SWAP70, SYDE1, SYDE2, SYNPO, SYNPO2, SYT17, SYT9, SYTL4, TAFA5, TAGAP, TAGLN2, TANC1, TBC1D1, TC2N, TCF7L2, TCIM, TCP10L, TCTN1, TEAD3, TEC, TEKT1, TEKT2, TEX26, TFAP2C, TFEB, TFPI, TGFB1I1, TGFB3, THBS2, THNSL2, THSD1, TIGD4, TIMP3, TJP2, TLCD4, TLL2, TMC5, TMCO4, TMEM109, TMEM132B, TMEM132D, TMEM163, TMEM17, TMEM184A, TMEM214, TMEM221, TMEM232, TMEM42, TMEM51, TMEM63A, TMPRSS5, TMPRSS9, TNC, TNFRSF10D, TNFRSF11B, TNFRSF19, TNIK, TNS3, TOB2, TOMM34, TPBG, TPM2, TRAM2, TRIM14, TRIM47, TRIM5, TRIM9, TRIP6, TRMT9B, TSPAN12, TSPAN18, TSPAN2, TSPAN6, TST, TTC12, TTC23, TTC23L, TTC38, TTC39B, TTC8, TTLL4, TTPA, TTYH1, TXNDC5, UBASH3B, UBTD1, UBXN11, UPP1, USP18, USP2, USP45, USP53, UTRN, VANGL1, VAT1L, VCAM1, VCL, VEGFA, VEGFC, VEPH1, VIM, VIT, VRK2, VWA3A, VWA5B1, WDR93, WFS1, WHRN, WIPF3, WWC1, WWC2, WWTR1, XKRX, YAP1, ZBBX, ZBTB7C, ZC3HAV1, ZDHHC1, ZFP36L1, ZFP36L2, ZHX3, ZIM2, ZMAT1, ZMAT3, ZNF19, ZNF365, ZNF385D, ZNF469, ZNF584, ZNF80, ZNF837

Column: mmc1.xlsx-Table_S7-Unnamed_49
Genes (1149): A1BG, ABCA5, ABCC3, ABHD14A, ABLIM1, ABTB3, ACADSB, ACER2, ACOT6, ACSL1, ACSM3, ACSM4, ADAM22, ADAMTS20, ADAMTS8, ADARB1, ADCY8, ADCY9, ADCYAP1, ADGRL3, ADPRHL1, ADRA2C, AFF1, AFF3, AGAP1, AIG1, AIP, AKAIN1, AKIP1, AKR7A2, ALAS1, ALDH1A3, ALKAL1, ALKBH7, ALS2, AMER1, AMER3, ANK3, ANKRD18A, ANKRD18B, ANKRD31, ANKRD34C, ANKRD39, ANTXR2, ANXA3, ANXA5, AP1S2, APBA2, APLP2, APOL4, APRT, ARCN1, ARG2, ARHGAP28, ARHGEF4, ARID3A, ARPP21, ARSD, ASB14, ASIC1, ASPH, ASPHD1, ASS1, ATAD3C, ATF4, ATOH8, ATP1A3, ATP2A3, ATP2B1, ATP2B3, ATP5F1E, ATP5MC3, ATP5MG, ATP5MK, ATP5PD, ATP5PF, ATP5PO, ATP6V1F, ATP7B, ATXN7L1, B3GALT2, BAIAP2, BARHL1, BARHL2, BBLN, BCAR3, BCL2L13, BCORL1, BDH1, BEX5, BHLHE41, BICD1, BIN1, BMERB1, BMP5, BOLA2, BOP1, BRINP1, BRPF3, BSCL2, BSN, BTBD3, BUD31, C10orf90, C11orf42, C12orf56, C12orf57, C17orf113, C18orf21, C19orf12, C19orf47, C19orf53, C19orf81, C1QTNF7, C1orf122, C1orf162, C20orf204, C7orf33, CA10, CA11, CABYR, CACNA1B, CACNA1H, CACNA2D1, CACNA2D2, CACTIN, CADM2, CADM3, CADPS2, CALM1, CAMK4, CAMKK1, CAMTA2, CARD19, CARMIL1, CBLN1, CBLN2, CCBE1, CCDC124, CCDC127, CCDC158, CCDC175, CCDC183, CCDC78, CCM2L, CCN5, CCNQ, CCT6B, CD151, CD200, CD47, CDH12, CDH15, CDH18, CDH20, CDH22, CDH24, CDH7, CDHR2, CDHR3, CDK15, CDK2AP2, CDK5, CDK5R2, CDK8, CDPF1, CDT1, CELF2, CELF4, CEP112, CEP15, CERKL, CFAP298, CFAP299, CHCHD4, CHCHD5, CHD7, CHGB, CHRNB1, CHST8, CHST9, CIPC, CISD3, CKMT1A, CLCN3, CLCN4, CLCN5, CLDND2, CLEC18B, CLGN, CLIC2, CLP1, CLVS1, CLVS2, CLXN, CLYBL, CNKSR2, CNNM3, CNR1, CNRIP1, CNTD1, CNTN1, CNTN2, CNTN4, CNTN5, CNTN6, COL13A1, COL23A1, COL25A1, COL4A3, COL4A4, COL6A1, COL9A3, COMMD6, CORO1A, CORO2B, COX4I1, COX7B, COX7C, COX8A, COXFA4, COXFA4L2, CPLX1, CPLX2, CPNE4, CPNE8, CPNE9, CRABP1, CRIP3, CRTAC1, CSMD3, CSRP2, CTBS, CTNNAL1, CUBN, CXCL12, CXCL13, CYGB, CYYR1, DACH1, DBI, DCDC1, DCLK3, DDT, DDX19B, DDX31, DDX59, DGKD, DGKI, DGKQ, DHRS7, DIO3, DIP2B, DISP2, DISP3, DLGAP2, DMAC1, DMGDH, DNAH14, DNAJC24, DNAJC28, DNAJC6, DNAL4, DNM3, DOCK10, DOCK11, DOCK9, DOK6, DPF3, DPP6, DPY30, DRC5, DRD2, DRD4, DSCAM, DSCAML1, DSE, DSEL, DSTYK, DUSP23, DUSP26, DUSP4, DUSP5, DYNLT3, DZIP3, ECHDC2, EEA1, EFCAB5, EFEMP1, EFNA5, EIF4E1B, ELAVL2, ELOB, ELOVL4, ELP4, EMP3, EN1, EN2, ENO2, ENOX2, ENTREP2, EOMES, EPB41L3, EPB41L4A, EPB41L4B, EPHA3, EPHA6, EPHB6, EPHX1, EPHX2, EPHX4, EPS8, EPS8L2, ERBB4, ERC1, EREG, ERGIC1, ERN1, ESRRG, ETAA1, ETV2, ETV4, EXOC3L1, EXPH5, EYA2, EYS, F13A1, FA2H, FAM131C, FAM133A, FAM13C, FAM163A, FAM178B, FAM241B, FAM24B, FAM32A, FAM43B, FAM53A, FAM89B, FAP, FARSA, FAT2, FAXC, FBXL4, FBXL8, FBXO25, FBXO31, FBXO8, FEN1, FGF13, FGF5, FHDC1, FHL5, FIBCD1, FKBP1B, FKBP7, FLNC, FNBP1, FRAT2, FREM3, FRMPD3, FRMPD4, FRRS1L, FSHR, FSTL4, FTH1, FUCA2, FUT1, G6PC3, GAB1, GABRA2, GADD45GIP1, GALNT12, GALNT14, GALNT15, GALNT7, GALNT9, GALNTL6, GAP43, GARIN2, GARIN5A, GCHFR, GCNT1, GCNT2, GDPD5, GFPT2, GFUS, GJD2, GLIPR2, GLIS1, GLRA1, GLRA2, GLRX5, GNA14, GNAI1, GNAO1, GNB5, GNG3, GNG4, GNG8, GNPDA2, GOLGA6L7, GOLGA8A, GPC5, GPC6, GPHN, GPR135, GPR156, GPR176, GPR37, GPRIN3, GPX7, GRB7, GREB1, GREM2, GRHL1, GRIA2, GRIA4, GRID1, GRIK2, GRIN2B, GRIN2C, GRIN2D, GRIP1, GRM1, GRM4, GRM8, GRWD1, GSE1, GTF2E1, GTF2F1, GTF2H5, GTF3C4, GUCA1B, GYG2, GYPE, GYS2, H2AC25, H3-7, H4C11, H4C9, HACD1, HAS3, HAX1, HCAR2, HCN1, HDHD2, HECW1, HECW2, HESX1, HIVEP2, HIVEP3, HLF, HMCN2, HNRNPA1L3, HOMER1, HOMEZ, HOOK1, HPX, HRH3, HS3ST4, HS3ST5, HSD11B2, HTR4, HTR5A, IBA57, IFIT1, IFIT3, IFITM10, IGFBPL1, IGSF21, IL1RAPL1, IMMP1L, IMPDH1, INAFM2, INSM1, INSRR, INSYN2A, IQCJ-SCHIP1, IQCN, IQSEC2, IRF7, IRX6, ISLR2, ITGA4, JMJD7, KANK1, KARS1, KAZN, KCNA1, KCNC2, KCNC3, KCND2, KCND3, KCNE1, KCNH1, KCNH2, KCNH7, KCNIP3, KCNJ3, KCNJ6, KCNK1, KCNK12, KCNK9, KCNS3, KCTD1, KCTD14, KCTD8, KDM4B, KIAA0513, KIAA1614, KIF12, KIF5C, KIRREL3, KLHDC8B, KLHL11, KLHL14, KLHL15, KLHL29, KLHL8, KLK4, KRABD3, KRT222, L1CAM, L3HYPDH, LANCL2, LCA5, LCORL, LDHAL6A, LECT2, LGALS3BP, LHFPL4, LHX4, LIME1, LINGO1, LINGO2, LMNTD1, LMNTD2, LMX1A, LNX1, LPIN1, LRCH2, LRP1B, LRP2, LRRC1, LRRN1, LRRTM2, LRRTM3, LRTM2, LSM1, LSMEM1, LURAP1L, MAB21L1, MACROH2A2, MADD, MAGEC3, MAMDC4, MAML2, MAML3, MAN1C1, MAP2K3, MAP2K6, MAP3K13, MAP3K21, MAP6, MAP7, MAPK7, MAPK8IP2, MAPK9, MATCAP1, MB21D2, MCF2L, MCHR2, MCOLN2, MCRS1, MCTP1, MED20, MEIS1, MEPCE, MESP1, MFAP2, MGAT3, MGAT4C, MGST2, MGST3, MICAL2, MID1, MID2, MIEF1, MINAR1, MLLT3, MMADHC, MNMIP1, MORC1, MPP3, MPP7, MRAP2, MREG, MRLN, MRPL12, MRPL15, MRPL36, MRPL40, MRPL54, MRPS12, MRPS17, MSR1, MSRA, MSRB1, MT1F, MTSS1, MUC19, MUC6, MVK, MVP, MXD4, MXRA7, MYB, MYBPHL, MYH15, MYO18B, MYO5C, MYRIP, MYT1, NAA11, NABP1, NALF2, NAV2, NAV3, NAXE, NBEA, NDP, NDST4, NDUFA2, NDUFA5, NDUFA8, NDUFB3, NDUFB7, NDUFB9, NECAB3, NECTIN3, NEFM, NELL2, NEO1, NETO2, NEUROD1, NEUROD6, NFIB, NGFR, NGRN, NHERF1, NHLH1, NHLH2, NHSL2, NIPAL3, NKAIN1, NKAIN2, NKAIN3, NLN, NLRP2, NOL4L, NPTX1, NR2F6, NRAS, NRCAM, NREP, NRG1, NRG3, NRIP1, NRN1, NTF3, NTMT1, NTRK1, NTSR1, NTSR2, NUAK1, NUDT10, NUDT17, NUDT4, NUP93, NXPE1, NYAP2, NYNRIN, ONECUT2, OR2L5, OR2M3, ORAI2, OSCAR, OTOGL, OTUD7A, OTX2, OXR1, P2RY1, PACSIN1, PAK1, PAK5, PAM, PAM16, PANX1, PARD6A, PARD6G, PARM1, PATJ, PAX6, PBX3, PCBP3, PCBP4, PCCA, PCDH7, PCDH9, PCDHA1, PCDHA10, PCDHA12, PCDHA4, PCDHA9, PCDHB15, PCDHB16, PCDHGA8, PCLO, PCSK2, PCSK5, PCSK9, PDC, PDE1A, PDE9A, PDLIM3, PDZD11, PDZD7, PECR, PEG10, PELI2, PEX39, PFN4, PGAM2, PGBD5, PGM3, PHF20L1, PHF23, PHIP, PHPT1, PIERCE1, PILRB, PIM3, PIP5KL1, PLA2G4B, PLCB4, PLD5, PLD6, PLEKHA6, PLEKHG1, PLGLB2, PLK3, PLP2, PLPP4, PLXNC1, PLXND1, PNMA8A, PNPLA4, PODN, POLB, POLR1G, POLR2I, POLR2L, POLR3K, POPDC2, PPFIA2, PPFIA4, PPM1H, PPM1K, PPP1R13L, PPP1R1C, PPP2R2C, PPP2R5B, PPP3CA, PRCD, PRDM10, PRDM13, PRDM8, PRDX1, PRDX5, PRICKLE1, PRICKLE2, PRKCA, PRKCB, PRL, PRMT6, PRPH, PRPH2, PRR13, PRR16, PRR35, PRR36, PRRT3, PSMA2, PSMB3, PSMB4, PSME1, PTCHD1, PTK2, PTPMT1, PTPRD, PTPRJ, PTPRO, PVALEF, PXYLP1, PYGO1, QRFPR, RAB1B, RAB3A, RAB3IP, RAB40B, RAB6B, RALYL, RASEF, RASGEF1C, RASGRF1, RASSF7, RAX, RBFOX3, RCAN3, RELL1, RELN, REM2, REPS2, RERG, RGN, RGS11, RGS6, RGS8, RGS9, RHBDL1, RIMBP2, RIMS1, RIMS2, RIPPLY2, RNASEL, RNF113A, RNF130, RNF181, RNF187, RNF19B, ROBO1, ROBO2, ROMO1, ROR1, ROR2, RORB, RPGRIP1, RPL15, RPL18, RPL18A, RPL19, RPL23, RPL23A, RPL24, RPL26, RPL27, RPL29, RPL31, RPL32, RPL35A, RPLP1, RPLP2, RPRM, RPS11, RPS14, RPS15, RPS24, RPS25, RPS26, RPS5, RPS6KL1, RPS7, RPS8, RPUSD3, RRAGD, RTL1, RTL8B, RUNDC3B, RUNX1T1, RWDD1, RYR3, SAP30, SATB2, SBDS, SCAND1, SCARB2, SCN1B, SCO2, SCP2, SDHAF1, SEMA4C, SEMA6A, SEMA6D, SERAC1, SERINC2, SERTAD3, SESN1, SEZ6L, SFR1, SFRP4, SFXN3, SGMS2, SGTB, SH3BGRL2, SH3GL2, SHF, SHISA8, SHISAL1, SHISAL2A, SHMT2, SHPRH, SHROOM3, SIPA1L2, SLC16A9, SLC17A7, SLC18A2, SLC22A15, SLC25A13, SLC25A41, SLC25A5, SLC25A6, SLC26A7, SLC27A2, SLC27A6, SLC29A4, SLC2A14, SLC2A8, SLC35F3, SLC3A1, SLC41A3, SLC4A5, SLC5A7, SLC6A15, SLC7A14, SLC8A1, SLC8A2, SLC9D1, SLCO2A1, SLCO4A1, SLITRK2, SLITRK4, SLU7, SLX9, SMDT1, SMPD3, SMPDL3A, SNAI3, SNAP25, SNAP91, SNCA, SNCB, SNTA1, SNTG2, SPHKAP, SPMIP1, SPOCK2, SPON2, SPRED2, SPRED3, SPRY3, SPRYD3, SPTSSB, SRCIN1, SRPX, SRRM3, SSBP3, SSTR2, ST18, ST3GAL5, ST8SIA3, STAMBPL1, STK17A, STK39, STRC, STX1B, STXBP1, STXBP5L, SULT1A2, SULT4A1, SUPT4H1, SUV39H1, SV2B, SVEP1, SYN2, SYNDIG1, SYNGR3, SYNJ1, SYNJ2, SYNPO2, SYP, SYT1, SYT3, SYT7, SYT9, SYVN1, TAF10, TAF9, TAFA5, TARS3, TBC1D9, TBC1D9B, TBL1X, TCERG1L, TCP10L, TDRD6, TDRP, TEDC1, TEKTIP1, TENM1, TENM2, THOC5, THSD7B, TIAM1, TIGD6, TIMM17B, TIMM8B, TLCD4, TLE2, TLL1, TLX3, TMC2, TMED3, TMEFF2, TMEM130, TMEM132B, TMEM132C, TMEM132E, TMEM178A, TMEM200C, TMEM237, TMEM255B, TMEM269, TMEM271, TMEM38B, TMEM63C, TMEM71, TMSB10, TMSB4X, TMTC2, TMUB1, TNNT1, TONSL, TOP6BL, TOPORS, TOR2A, TPBG, TPM1, TPO, TPRG1L, TRAPPC2B, TRAPPC2L, TRAPPC6A, TRH, TRHDE, TRIB3, TRIM3, TRIM67, TRIM71, TRIM9, TRMT1L, TRMT9B, TRPC5, TRPM3, TSHZ2, TSPAN15, TSPAN17, TSPAN4, TSPAN7, TSPAN9, TSPO, TSPYL4, TSR2, TTC7B, TTC9B, TTLL13, TUBA1C, TUFT1, TUSC3, TWIST2, TXN, TXN2, UBA52, UBE2O, UBE2QL1, UBL5, UBOX5, UCP1, UNC13C, UNC5A, UNC5C, UNCX, UQCR10, UQCRB, USH2A, USP24, USP3, USP46, VGF, VKORC1, VMA22, VN1R1, VPS25, VSNL1, VSTM2A, VTCN1, VWA5B2, VWC2, WASL, WDFY3, WDR18, WDR53, XKR4, XKR7, YJEFN3, ZBED11, ZBTB18, ZBTB45, ZBTB46, ZDHHC2, ZFYVE28, ZIC1, ZIC2, ZIC4, ZIC5, ZMAT4, ZNF189, ZNF275, ZNF32, ZNF385B, ZNF444, ZNF468, ZNF497, ZNF521, ZNF593, ZNF598, ZNF600, ZNF608, ZNF630, ZNF70, ZNF707, ZNF71, ZNF804A, ZNF804B, ZNF841, ZNF879, ZNRF2, ZSCAN20, ZSWIM5
